Paper: PMC11743183
Source: Rummagene, which extracts columns of genes from supplementary tables. Genes are given as human symbols even where the study used another organism, and not in the table's order.

Column: Table_1.XLSX-Supplementary_Table_1-Unnamed_3
Genes (146): A1BG, ACAN, ACVR1B, ADIPOQ, AFM, ALCAM, AMBP, AMY1A, AMY2A, AMY2B, APOA1, APOA2, APOA4, APOC3, APOD, APOF, ASGR2, AXL, BCAN, BGN, BST1, C2, C3, C5, C8G, C9, CADM3, CAMP, CD177, CD300A, CD55, CD7, CD74, CD9, CDHR5, CEACAM8, CEL, CFB, CFHR2, CFHR3, CFHR4, CLPS, CNTN1, COTL1, CP, CPB2, CPN2, CRP, CSF1, CST3, CST4, CTSB, CTSD, CTSZ, CXCL12, CXCL16, DCXR, EGF, ELANE, F11, F2, F9, FABP4, FCGR3B, FETUB, FGB, FLNA, FN1, FRZB, GC, GDF15, GLB1, GSN, GSTP1, GUCA2B, HBB, HBD, HGFAC, HP, HRG, HSP90AA1, HSPA5, HSPA8, ICAM1, IGFBP2, IGFBP3, IGFBP5, IGFBP7, IL1R2, IL6ST, ITIH1, ITIH2, ITIH3, ITLN1, KLKB1, LCP1, LEAP2, LGALS3, LGALS3BP, LILRA5, MIF, MMP7, MMP9, NGFR, NTM, OPCML, PARK7, PDZK1, PECAM1, PGK1, PGLYRP1, PLAU, PLAUR, PLG, PON1, PPBP, PRG2, PRTN3, QDPR, RBP4, RETN, RNASE2, SAA4, SELL, SERPINA1, SERPINA7, SERPINB4, SERPINC1, SERPIND1, SERPING1, SIRPB1, SPINK1, SPP1, TGFBR2, THBS1, THBS4, TIMP2, TNFRSF10C, TNFRSF11A, TNFRSF1A, TNFRSF1B, TTN, UMOD, VCAM1, VCAN, VGF

Column: Table_1.XLSX-Supplementary_Table_2-Unnamed_3
Genes (123): ACVR1B, ADAMTS1, ADIPOQ, AFM, AGT, AHSG, ALCAM, ALPL, AMBP, AMY1A, AMY2A, APCS, APOC1, APOC3, APOD, ASGR1, AXL, AZU1, B2M, BCAN, BGN, BST1, C2, C4BPA, CADM3, CAMP, CD177, CD300A, CD55, CD5L, CD7, CD74, CD9, CDHR5, CEACAM7, CEL, CFB, CFHR1, CFHR2, CNTN1, COTL1, CPN2, CSF1, CST3, CTSB, CTSD, CTSZ, CXCL12, CXCL16, DCXR, EGF, ELANE, F2, F9, FCGR3B, FLNA, FN1, GLB1, GSN, GSTP1, HBD, HGFAC, HSP90AA1, HSPA5, HSPA8, ICAM1, IGFALS, IGFBP1, IGFBP3, IGFBP4, IGFBP5, IGFBP6, IGFBP7, IGLL1, IL18, IL6ST, ITIH1, ITIH2, ITIH4, KLKB1, LCP1, LEAP2, LGALS3, LGALS3BP, LILRA5, MIF, MIOX, MMP7, MPO, MST1, NGFR, NTM, OPCML, PARK7, PECAM1, PGK1, PGLYRP1, PGLYRP2, PLAU, PLAUR, PRG2, PRTN3, QDPR, REG1A, RETN, RNASE2, SELL, SERPINA7, SERPIND1, SERPINF2, SERPING1, SIRPB1, SPP1, TGFBR2, THBS1, TIMP1, TNFRSF10C, TNFRSF1A, TNFRSF1B, UMOD, VCAM1, VCAN, VTN
